Gene lists read by software from the paper's tables and supplementary files (Rummagene). Names were converted to human gene symbols, whatever the organism studied; row order is not kept.

Genes (1713): MBOAT7, CCDC63, JUP, KDM6B, RTBDN, SDR42E1, CBARP, TSC22D3, FOSL2, CYSRT1, MYRF, DIP2C, WDR72, JMJD8, CITED4, PHF10, IQSEC2, KLF6, SELENOW, PLLP, SERINC5, SELENOP, HSBP1, CROCC, DNAJC17, GSC, CNKSR1, PKN3, CFAP54, HAPLN4, CDSN, TPP2, GSDMC, IGLON5, HTR3B, NOP10, PYY, TNFSF8, TRIM65, SLCO4C1, PPP1CA, DDX10, LRP10, MYL6, SLC1A1, EZR, OR3A2, OR51B4, PRSS3, WFS1, MUC12, NLRP5, ATP6V1G1, CFHR5, HECTD3, HES5, RXFP3, CSMD3, MTNR1B, SLC35C1, ADGRB1, PRMT2, SMPD2, NIPAL4, CDA, MTF1, UCP3, CPTP, SLC5A2, DTWD2, CCRL2, PLPP6, ZNF677, ERICH6, DLGAP3, NRG2, PVALB, RAB11B, B3GALT4, RABIF, RGL2, ECEL1, SF3A2, DOK4, PHYH, RNF39, TAMM41, OXCT2, FBXW10B, TMEM198, NPRL3, MESP2, SPAG11A, CIMAP1C, TP53I3, TMC4, PIAS2, CCDC38, LYPD3, XYLT1, IP6K3, SYT13, NSG1, HDAC11, SLC46A1, PRRG2, LMF1, BMP10, OR1J4, ZNF354C, MYF6, EPOR, MFSD2A, BRINP1, EPN3, P2RY4, C1S, RHBG, P4HTM, KRTAP9-9, GSN, MAN1B1, FN3K, ZNF777, OR10J1, CYB5R2, INO80B, TAS2R8, CCDC186, SACK1H, ADAMTS4, PIWIL2, PLD2, VSIG10, STK32A, CATSPER1, SCAF1, POU5F2, KRT31, CYP1A1, KIAA1217, DNAJB13, MMP20, PEAK1, IVL, ZBTB42, TYRP1, SCT, CFAP70, VGF, LCN10, ESPNL, MOSPD3, NFIC, NMU, SZRD1, ACD, GLIS1, KRTAP3-1, WBP2NL, BHLHE23, USP25, TNFRSF18, MTMR12, MLLT6, SMIM1, RNF123, FGF14, TMEM217, MT1G, MTIF3, DNASE1L1, EML2, TCTN2, TMEM174, TDRD1, FLRT1, KIAA1958, DEFB124, SH3BGRL3, ANGPT4, GOLGB1, POMK, BDH1, S100A12, DCAF12L1, NIM1K, NOBOX, LHX5, GDPD2, AXIN2, DHDH, TGM3, GRM5, PHACTR2, TPRG1, RAB3B, NHP2, PPP1R13B, ZER1, ASXL2, ADAMTS15, LMAN2, RNF17, RNPEPL1, PRKCZ, TSGA10IP, MIEN1, BRDT, SOX1, DDX53, KISS1, NPW, TOR4A, RTP3, GTF2IRD1, PRM2, KLC4, GALNT9, TIMM13, SIAH3, EMP2, BLTP3B, SH3GL1, GDF2, ERVW-1, RAI1, RPL27A, LY6D, FOXB1, BLTP3A, TRIM15, LRRC73, SPCS3, RBP1, PSMD8, CRB1, GNG5, GAN, RAB5B, FABP6, RASGEF1C, SWI5, SLC52A3, FZR1, SDHAF1, RHO, ARL4D, BSG, C16orf95, HNRNPUL2, KIAA1328, ALDH3B2, PLEKHO2, COMTD1, ATP4B, LGALS12, STIMATE, CARHSP1, APCDD1L, PRICKLE1, WFIKKN1, TTC7A, SSH3, MINK1, PRDX5, SPNS2, PKIG, ANGPTL3, SHISA9, FSTL5, NAF1, AP1M2, HYI, IGSF8, PCIF1, MRPL54, AMIGO1, NUP210L, NXPH4, REG1B, PHTF2, KRT80, PARD6A, B9D1, MCF2L, PRAMEF11, GBX2, FAM81A, G0S2, CACNA1G, DUX1, MAPK3, RBM15B, MROH8, S100A7A, SLC30A2, ANO7, PIP4K2B, CCL27, TMEM214, GOT1, CHRM1, RPL37, OPCML, TRIM29, GALNT5, EPS8L3, ROBO4, LRP5, UBTD1, OPN1SW, GNG11, MOB3C, MGAT4A, RAPGEFL1, SIX2, DISC1, SMLR1, TLX2, TRAPPC5, NLGN3, CEL, EXOC4, IL23R, CPNE7, ARSD, CSTPP1, ARSA, GSTO2, ERF, VRTN, ERBB2, TMEM92, PPP6R1, ZNF628, TMEM184A, GLYCTK, MSANTD1, MAGI2, TYSND1, SFXN5, CDH22, NELFB, SDC1, UTP14A, SLC9A3, KRTCAP2, ATP5ME, DUSP23, CLCA2, AFDN, OSBPL1A, ORM1, GPR146, SRPX2, KIRREL2, IGFBP6, CBLL2, PCYT1A, TMEM225, FAM229A, LPCAT4, FLYWCH2, TMA7, GJB2, DLL4, C10orf53, DLK2, SPATA31F3, ELMO2, UPF1, SLC4A11, HDGFL2, ITGB4, TEKT5, CALML3, OR2S2, TCF7L2, POLR1B, GALP, ROGDI, CCKBR, TGM1, OR7C1, LRRTM1, SCARF1, OAZ3, BTBD6, PHOSPHO1, MGAM2, UBA52, BAIAP2, RIN1, PINLYP, HNF1B, LHPP, PLEKHA6, ALDH7A1, STMN1, DPAGT1, TAS2R45, ZNF517, SHISAL1, MKX, DRD4, TATDN2, BCL2L14, OR1C1, KRT78, TNFRSF10D, PPP1R13L, KCNE3, MARVELD2, SPINT1, PBX2, MEFV, DTX3, CYP3A43, DDC, MAP3K10, TMIE, AIF1L, LMOD3, PRPF31, GLYATL2, SPZ1, PNLIPRP1, NSD1, TTLL4, A4GALT, RANBP3, CACNG5, EVA1B, MYMX, CYP11A1, PRADC1, ZNF804B, ZFYVE9, DMRT2, VWF, MAPK15, ABCB5, SBSN, VAMP5, RNLS, SPTSSB, MIGA2, TAAR5, CNOT3, POLR2L, SGPP2, TMEM207, SRRM4, HSPB1, PLB1, TMEM53, IL27, AGFG1, KIF1C, TSPO, SLC43A2, CIRBP, CMPK1, ATP6V1A, NFATC4, CFAP221, LAMP1, FGF4, DCAKD, ATP6V1D, HSF4, CAPNS2, RIT2, ERICH1, ZBTB7B, PRND, TMED5, MRPL24, CEBPD, ARMH1, SLC4A5, LOC100288966, EFCAB5, GPR88, TERT, PURB, CCNO, HGFAC, SUCLG1, CRABP2, KRTAP4-1, KAZN, MMP24OS, ZNF629, GFRA3, MDFIC, ZNF444, BNIPL, HBB, RSPO4, OPN4, CLIP1, INTS5, SLC35H1, KLK14, ACP2, RPL29, ILK, GSTZ1, MTMR14, NGEF, PNLIP, CFDP1, ADRA1B, FOSB, ZNF442, EFCAB11, COA3, GIPC1, FAM149A, KLK5, TSLIG3C, ARMH4, FAM194C, VPS4A, PRSS33, SHF, CRYGC, MUL1, IZUMO4, CHRD, C11orf42, JHY, FOXD2, SIGIRR, SUN3, HRH1, VAPA, OR3A1, USP29, SH3RF2, DENND2D, DRC8, URM1, PYGL, CTSW, GSTT1, HCFC1R1, COX6A1, PLEKHG6, INSR, PSD2, HKDC1, DUSP7, KLK6, TP53TG5, GTF3C1, PSG9, SCRT1, RPP25L, ATP6V0D1, ABTB3, RMDN2, OLAH, BNC2, SLC13A3, COX6B2, FGF8, PTPRH, PROM2, ALS2CL, CD59, HSD17B8, TM7SF2, FGFR4, RBP2, SNAPC5, SLC7A13, ARHGAP39, HHLA2, FAM43B, PHETA2, CEP104, SCG3, BAG3, EPHB3, ATP1A1, NACA2, CACNB2, SMDT1, SYNGR1, TMEM54, RGR, INSL3, TPPP2, NYNRIN, SLC25A41, SMAGP, LAMTOR1, SPATA32, TMEM95, ARHGAP1, SERPINE1, AMZ1, NIPAL2, ISY1, CMIP, HSPB9, TNS4, PRRG4, BCKDHA, EPS8L1, IRX4, MSI2, MAPK12, SYT8, CARD6, DKKL1, MBD6, PER2, CD248, ANPEP, NDUFA11, NUMA1, C9orf152, EPB42, NECTIN1, TEX46, TRAPPC2, TUBB4A, SFTPD, SH3D19, KCNG2, RHBDL1, ELAC2, IFT46, ZYG11B, GRN, MBOAT2, CENPT, UBAP1, CCDC71, BCORL1, USP4, TSSK6, VCL, ATAD3C, CYB561D1, MAPK8IP2, SPATA24, ITGAM, FAM110C, DHRS1, ABCG4, POMC, NNAT, CRCT1, FLCN, CACNA1B, FICD, CSNK1E, KRTDAP, DOT1L, ABHD2, SNX33, PKD2L1, S100A7, ITPKC, SLC2A1, MYBPC3, ANGPTL4, GAS7, SLITRK4, SAMD15, CPB1, CLDN19, CLCA1, HSPB6, PVR, SSC5D, SMIM21, CEACAM7, MED16, MPST, PITX1, TLE6, R3HDM4, ADAD1, FOXC2, KCNK7, NLRP6, MYOF, PNLIPRP2, ACOXL, MROH7, ORC1, GABRR2, MAP3K9, HK1, MAGEA8, TRIM42, POLR2A, FDXR, TNC, SCEL, CDHR2, PRSS27, SPACA9, CRTC1, MAP1LC3A, SOX4, SLC18A2, BOK, SLC13A4, ZNF219, PTPA, CHAD, GPR15, ARHGAP23, LRRN2, PALM3, SERPINI2, KLHL31, B4GALT1, STEAP4, SF3B2, PCDHB11, PGBDF, C5orf58, GFRA4, SPIN4, RPP25, GSK3A, CHST4, BIRC7, ABCB11, KRTAP5-8, CACNA1C, S100A16, C16orf46, APOA5, LMOD2, STX1B, FABP5, LMTK1, AQP10, VAMP2, CALB2, OCM2, PPM1E, RNF151, PCDHGC4, ADAM15, NGB, BCL6B, CADM4, PON1, FOXH1, SYT9, XPNPEP2, IL34, CERS3, EPHX1, LRRC56, GPAT2, HADH, TUBA4A, KLHL9, SLC35E2B, OR2F2, EHF, SFN, DDX3Y, MYL12B, CCL24, RNF186, SLC6A20, PRAP1, CCDC169, TFF2, TSNARE1, DGCR2, CSHL1, SSR4, ZNF662, RPL39, NRSN2, SHISA5, CLDN17, TTBK1, GPT2, CCDC126, GPRIN2, GAB4, CHCHD10, COA4, TMSB10, FANCD2OS, RAB25, ZNF385A, FOXD3, CLCN1, GSX2, RNF31, YIF1A, TFCP2L1, MS4A12, B3GNT7, PPP4C, OSBPL5, ARSK, ZIC4, EDC4, GLIPR2, UPK1A, MGRN1, KRTAP4-4, ALAS1, DUSP18, RDH12, SH3BGRL2, ARHGEF16, CAMK1D, C1QTNF12, CEACAM1, RNF208, IRGC, CCL26, IL18, GRAPL, NRAP, KCNJ5, AMELX, TSACC, CCDC182, MGST2, BAG1, EBP, REG4, HHLA1, ZNF296, HES4, CPN2, CFAP68, GNG12, NRGN, NBEAL2, ANKMY1, OPLAH, HPSE2, BTBD2, ANXA11, TAAR2, NUBP2, CCDC184, WNT2B, RNF170, PRR23E, TLCD2, LY6K, PDLIM1, ADAMTS6, PPARD, METTL27, MROH2B, MIB2, CARF, PLCD3, CARMIL3, UBR4, ESAM, PPP2R5A, PCDHGB5, XRRA1, GJB6, FOSL1, LYNX1, TUBGCP2, TMEM59, PTGR1, RGS9BP, RNF167, NIN, CALY, NCOA1, TRIM31, RAB7B, KIAA2012, SARM1, ZZEF1, ATG13, DUSP22, UQCR11, USP10, BRICD5, SACK1C, CASTOR1, HTR6, ZNF853, NKX2-1, HEBP2, LIG3, PI4KB, ALKBH4, KLK13, S100A6, B3GAT2, CYP2S1, F2RL1, TLN2, DNAJB2, CLYBL, GSTP1, TRPV5, TULP1, STPG1, MS4A5, NDOR1, BARX2, BTNL2, MC2R, CYB5D2, GLCCI1, CA12, RNF187, OR2F1, NDP, CEP170B, METAP1D, MAP3K2, USH1C, TZMP1, XKR6, MLN, ACAA2, ONECUT2, EPPK1, CNBD2, ITGA2, ITGA9, PIGZ, DLG4, CACNG4, ING2, PLXNA2, APOL5, PMVK, MLLT11, PHC3, LTB4R, TRMO, IFNL1, COL20A1, BLOC1S1, PPIC, DDX31, KLF4, B3GALT6, IL37, TAAR9, LMO1, RAB1B, CRYBG2, IL17RE, EDN2, CHML, GLUL, HTR1E, LRRC72, HMGB4, HAS3, SLC27A4, RPL10A, CABP1, MRLN, IL20RB, TXN, ADGRF3, FOXE3, GM2A, DUSP3, CYB5R3, TMEM63A, PTBP2, PRLH, SAFB, ANO2, ARL8A, ATP6V0C, PHYHIP, NUP153, AKR1B10, PSD, ETHE1, DEGS2, C5AR2, FBLIM1, GIPC2, DENND2A, TWIST2, KNCN, PPP2R2C, GAS2L1, EIF4G2, EIF3L, PGF, OPTC, SLC6A6, FGFBP1, RNF180, PYCARD, RHOV, LHX4, GLI3, GRP, CDK2AP2, C5orf47, HEMK2, MLYCD, DERL3, RAC3, DPEP2NB, EYA4, TOB2, PPP1R2C, FOXL2, IL36A, SSBP4, KLK10, HOXB4, THRSP, TMEM120A, MYBBP1A, RAB3D, TRPV2, PDE6H, MAST1, RIMKLA, GPRC5C, LRGUK, RBM34, TAAR1, SHPK, LRRC4B, CFAP43, YBX2, NR4A3, LIPH, CHPF, EEF2KMT, LRFN3, ELL2, PEX19, RBP7, TM6SF2, ATP6AP2, TRADD, FYCO1, MXD1, PPIB, DSCAML1, HPD, RSPH6A, PLIN3, C1orf94, SPMIP11, PDE1B, C6orf132, HOXD12, DHRS12, CCDC61, KY, DPCD, MPP7, RAX2, MBD1, KRT6B, FAAH, UQCC5, CDC42EP5, OTOS, CHCHD5, TMEM63B, GARIN2, UBTF, OR1J2, LMNTD1, ZNF668, KDR, MYO15A, IFFO2, SASH1, LUC7L2, ZNF350, ERGIC1, RLN3, STK11IP, HDAC9, CES2, OR8B8, GFER, SUMF2, DNASE1, ZC4H2, KCNC3, ASB10, TMEM220, SLC5A4, PDLIM5, TMEM141, AHNAK2, PRSS55, RABEP2, EIF2B4, FLII, SLC6A19, IFNA4, CSTB, COASY, RRBP1, SCNN1B, ITGAX, GPX1, PHLDB3, SLC33A2, EPS8L2, IMP4, SMIM32, PLEKHN1, COX7A2, SYNPR, APRT, COQ6, TPRN, KIR2DS2, JSRP1, TPT1, CEBPE, SPATA2L, SKIC3, ADIPOQ, SRRM1, P2RY1, ZBTB7C, RNASEL, NOXA1, CEND1, SPAAR, SLC26A8, MMP25, COMMD1, SYNC, MED25, PINK1, PNPLA5, MACC1, PLEKHA4, CACNA1H, DBH, LDHD, ILDR1, MANBAL, PUDP, FBXL7, ENDOG, DCDC2B, ENDOU, CAPN5, CPA6, MTUS2, TSKU, VNN1, ST6GALNAC4, LRP2BP, SCAMP2, CHMP4B, GALNT16, COBLL1, MID1, ANKRD60, FBXL18, MS4A3, SLC24A2, RAG2, KLK11, PLK5, AKAIN1, BTNL3, TMPRSS4, SLC23A3, REEP6, ADARB2, KIAA1614, STAC2, NLRP10, GTSF1L, EEF1A2, IRGM, KGD4, OLIG2, FREY1, HDGF, CHD8, NDUFA3, WNK3, PPARG, TMEM151A, GNA11, RPL38, NTN1, MVP, CASP14, ZNF784, IZUMO2, RPL35, RNF212B, CORO2A, KRT3, PKP3, N4BP3, PSMG4, REN, MC1R, GUCY2D, NUCB1, GRID2, STYK1, ATP5F1E, ARMCX6, PAX3, ECE2, DUSP15, SPEF1, LEKR1, SAT1, CNGA4, ENPP7, BEAN1, PDC, TPD52L1, HRH3, IL13, PLEKHG2, GPR15LG, UQCRQ, MGST1, KDM5C, ERCC1, CCDC137, KLF9, PITX3, SULT2B1, CFAP161, HTR3C, RTL3, BCL2L15, C14orf93, CPNE2, IGFBP4, TP53RK, GADD45GIP1, MGARP, E2F4, PTPRU, ZNF564, RP2, PITPNM3, KCNJ15, GTPBP1, RBPJL, LIAT1, ZNF474, DRC3, ARG2, METRNL, MAPRE3, TSR3, CTSD, SAMD13, MAN1C1, PCDH1, KIF12, DRC5, CBLC, TRAK1, NMB, METTL21C, DMRT3, C1orf226, SPTBN4, ZNF821, MTSS1, ZNF208, CRADD, GALR2, P2RY2, MS4A15, BICDL2, ZCCHC12, ASIC1, GLI1, PPDPF, SERPINF1, MT1X, LOXHD1, PPFIA3, TEF, PAX1, PPDPFL, IL1RN, ANHX, TSPAN31, GNA15, CREB3L3, GPN2, SYNE4, EVPL, SLC13A5, GPR6, THAP4, PALD1, MDGA2, PDZK1IP1, ABCA7, OSTF1, ZDHHC19, VARS2, SNCB, IL22RA1, PDP1, ERP27, TMEM150A, ALG1, ENG, TMED6, SMARCD1, MMP15, HES2, MALL, PDGFB, OTC, IHH, CDC42, ZNF143, KIR2DL5A, USP19, ASL, ECHS1, VN1R5, BFSP2, AGPAT4, OR51E1, LIPC, CLIC1, TMEM79, F12, TBX2, ATOX1, MRPL21, TGM2, CLTCL1, CD24, SART3, SHISA8, POR, SPINK7, EDA2R, GNG4, MCL1, LLGL2, BLVRB, SLURP1, KDELR1, PKHD1L1, ZNF185, CCKAR, RPLP2, ZNF324B, TEX28, TMEM130, NOTCH3, VSTM2L, DMTN, CSGALNACT1, RPS29, BCL2L1, GPR161, ST6GALNAC6, RPS10, NPB, ZFP36L1, TMLHE, RHOB, ZBTB45, TCF25, KRT18, OGDH, TRPM2, MRPL4, GLB1L, LDLRAP1, PITPNM1, TBR1, GIGYF1, SPATA21, PRDM9, HNF1A, KLF16, FAAP20, SPRYD3, C12orf76, SPMIP9, NDUFB1, PF4, ZC3H11D, DCXR, MRPS7, ATP10A, PCDHGB6, MRAS, MRPS18A, EDF1, G6PC2, EPB41L1, FGF11, RPRML, IGFBP2, VENTX, SPSB1, CRB3, ZP2, SPTBN2, AP1G2, OR10D3, OR10A4, DSTN, CISD3, IFT38, UNC93A, TIMM8B, S100A10, SLC12A6, SMPX, CCAR2, CRH, STOM, BRPF3, ACTR1A, NOX1, RBKS, ALOXE3, INF2, RARRES1, OR10C1, MAPK14, S100A5, MCU, GNL1, MAS1, PRR19, AMN, SREBF1, PAQR7, FBXW9, SLC2A4, ZNF528, SLC22A8, MAGI1, TXNDC2, LIMK1, FAM124B, SCAPER, TMEM239, DPYS, SIL1, MGAT5B, HBQ1, PGD, MYLK2, TEX35, CCDC172, DRD2, RDH10, CRIP2, EYA2, POM121L12, TRPT1, LMTK2, POMT2, TBC1D22A, ZNF736, SLC7A3, NHERF1, ANKRD54, C21orf58, PAX9, CACNB3, RBP3, CFHR3, NRSN1, AGPAT2, TRIOBP, NACC1, PHIP, RPS27, VPREB1, BDKRB2, KLF3, SACK1A, OR5J2, MTHFSD, GPX2, SHARPIN, PRR18, SACK1E, APOO, ASCL1, CALCOCO2, C20orf173, S100A11, KIAA0825, FOCAD, EIF2B2, ERLN, SLC22A7, CIMIP5, TMBIM6, KLHDC7A, CDH9, GARIN1A, DOC2B, ZNRF4, MSRA, RGCC, PLEKHF1, DOK5, PLAT, CORT, TOX4, BPIFB4, POLR3E, FOS, STEAP3, ALDH3A2, GRIN1, HSD11B2, PTK6, FUT1, POLR2I, RPS5, KATNB1, BMPR1B, DIXDC1, PDE6A, NEUROG3, F9, ELMO3, PEX39, ARHGEF4, ECM1, XPR1, PDE11A, CLTB, MTX1, MATN1, SH3PXD2B, KXD1, ACBD3, CRAT, CD82, WDTC1, ARSF, JUND, NDUFS3, OR51E2, LOC400499, SYT3, ARF6, POLR2J, KCNJ9, PAN3, DHX32, MCRIP1, CLEC4M, MCC, OR1Q1, ETV2, IFNA5, RCBTB2, RPS17, APOBEC2, HDAC6, CLCN3, KLK15, SNTG1, TRIM50, DECR2, GNAL, RBBP8NL, PCDHB8, FGF22, DUOXA2, PHETA1, FES, MPZL2, APOM, ZFTRAF1, ALDH1A2, ARPC1B, NUTM2B, IFRD2, C4orf17, TXNRD1, RAB31, BSPRY, EFCAB10, TECPR1, ARSI, UBXN11, SSBP3, SLC39A2, TTC22, FAM120C, LOC100129098, ZSCAN31, UBASH3B, GCNT2, TSPAN9, SAP30, ASB13, LRSAM1, CPLX3, TSPAN11, AVPR1A, PTCHD4, ZNF524, HABP2, AVPI1, SOX7, METTL17, A4GNT, ELOB, BCL7B, FMC1, TK2, C5orf63, CGN, BDKRB1, COX7B, NKTR, SEMA3F, CALM1, C1orf210, BNIP1, CHGA, LOC730098, MUC7, DIRAS1, CIZ1, NPPB, DVL1, SLC15A1, POU3F3, NAPRT, CAV3, ANAPC15, KLK7, TEX44, PTPN23, CCDC22, SLX4, MPL, DRAP1, RPS11, SALL1, ERVFRD-1, TPCN2, GPR26, OMP, SOD2, ALDH16A1, MAGI3, GDF15, REXO1, INAVA, SHROOM1, ECI1, VAMP8, OCEL1, BEX5, TST, SLC6A7, SEMA4B, PLP2, EFCAB12, FGFR3, PLEKHG5, DHRS3, KLHDC8B, ZFPL1, SCOC, MRPL57, RAB17, MEIS3, KRTAP8-1, PRMT7, MPHOSPH6, AMHR2, SLC47A1, PCSK1N, SLC22A14, TMEM102
Column: DataSheet_2.csv--Unnamed_3

Genes (56): CFAP263, RPTN, COL28A1, SERTAD4, CFAP58, FCMR, BASP1, PLS1, CABCOCO1, GULP1, LZTFL1, WLS, CCDC190, DNAAF4, ARHGAP18, UBL3, WDR49, C16orf54, KIF21A, FOXA3, LRP11, BEST4, GRAMD1C, CLIC5, PCSK5, ALDH1A1, ENPP5, SLC26A4, DUSP1, JCHAIN, LCA5, FAM174A, ATP10B, CCDC69, SPAG1, CEP126, HS3ST6, ADGRG2, GALNT3, ERICH5, RHPN2, CATSPERD, WDR54, SLC27A2, SMIM31, BCO2, COXFA4L3, RHOU, BACE2, CFAP52, FRMD4B, MORN2, CETN2, GON7, IL20RA, GCLM
Column: DataSheet_2.csv--Unnamed_4

Genes (25): TESC, KCNN4, PTGFR, TCEAL2, ST6GAL1, FMO5, CR1, SORBS2, LPAR1, PRB1, GJA4, LRRC31, CLXN, FZD4, NPY1R, DMBT1, S100A1, ITIH5, SETBP1, PTGER1, GPM6A, BACH2, SMAD9, CAPN9, SLC22A3
Column: DataSheet_2.csv--Unnamed_6

Genes (27): GRIA2, DTX4, SLC8A2, SLC34A2, MUC5B, FOXC1, PCLO, LPO, LZTS3, MGLL, ATP13A2, CLCN4, DPM3, NHERF2, REPS2, GJC2, ERN2, TRH, ASTE1, SIX1, GCK, DSTYK, LHX1, GPD1L, FUT2, MVD, PRB3
Column: DataSheet_2.csv--Unnamed_7

Genes (12): SLC26A2, NUCB2, CLMN, SCRN1, GNE, BPIFA1, BEX4, TMPRSS3, GMDS, ANXA3, LXN, CFB
Column: DataSheet_2.csv--Unnamed_8

Genes (97): CCL21, TNFRSF13B, NFATC1, SLC9A2, LRRIQ1, BTK, CD53, MAP4K1, TRAF5, CNR2, ZAP70, SAA4, BCAS4, FGF20, UCP2, RARRES2, HOXA2, FABP4, CPNE5, RBP5, CD34, CD37, RNASE1, SELL, RHOH, GRAP, SP140, SELP, CARD11, LRRN3, RASGRP3, PSD4, OSBPL10, CD1C, ARHGEF1, FCER2, RAMP3, FXYD5, PLA2G10, CD48, NEIL1, PTPRCAP, STAG3, TIMD4, ARHGAP4, ADCY4, FUCA1, KMO, PRELP, ARHGAP9, CORO1A, RALGPS2, LYL1, CCR7, HLA-DOB, P2RY12, POU2AF1, EFHC2, LY9, SLAMF6, ANGPTL1, DEFA4, EVI2B, ITGA8, P2RX5, FRZB, LY86, FILIP1, MEF2C, SIPA1, ADAMTSL3, PLG, RIBC1, LTB, PLA1A, PLCG2, PPP1R16B, MFNG, LCK, MFAP4, P2RY14, MRGPRF, RGS13, DPT, GPSM3, SPATS1, GPRASP1, IL7, CD72, AOC3, ANGPTL6, WNT16, ASB2, GRID1, KCNK12, AIM2, APBB1IP
Column: DataSheet_2.csv--Unnamed_9

Genes (41): SSH2, ELMO1, EHD3, SLC13A2, OR4D1, CST8, PLCB2, CIDEB, CIB2, C10orf95, CHRNE, POLD4, MYH14, CD7, UTS2R, DOCK2, KLF1, TM4SF4, GPR37L1, LGR6, MAPK8IP1, PRSS21, ATOH1, HINT2, MIXL1, KIF9, MPO, SOX15, GPX3, CHRNB4, SLAMF1, GFI1B, GRIN3B, SYT5, CD5, PBXIP1, NCR2, R3HDML, PRSS22, TMSB4Y, SBF1
Column: DataSheet_2.csv--Unnamed_10

Genes (138): ASXL3, FCER1A, DNAH11, KLK1, IGDCC4, CDKL2, C2orf81, CR1L, RGS11, TNNT3, SHANK2, PHYHD1, TPSAB1, HEMGN, VWA3B, CIMIP2B, USHBP1, ABCG2, TSHZ2, CKMT2, RAET1E, CCBE1, PTPRT, IGSF21, LIMS2, CHP2, ITGAD, ABCA6, MUC4, MT3, MYO15B, DNAH3, BTC, APBB1, TXK, KLF8, SAXO4, RGL4, KCNA5, BEX1, CFTR, SLC5A8, LRRC43, VWA3A, SPATA4, DYNC2H1, GLOD5, RAMP2, PI16, FOXN4, RNF183, AMDHD1, NHLRC4, ZNF415, SLC7A10, IKZF1, ADH1A, EML6, MB, CCDC60, ZBTB16, ZBTB32, S1PR4, PPP1R3C, SNAI3, CACNG6, CCL28, FHIT, FMO2, IL17F, NPTX1, TRIM63, RBPMS2, DNAH1, KIF6, SPNS3, KANK3, CCDC80, ST8SIA5, PACSIN1, CSK, SPINK2, ANO5, B3GNT3, THRB, CBLN1, KCNMB2, ABHD14B, MAP1A, TSNAXIP1, CDCA7L, SGCA, LRRC4, LIPE, RASGRF1, FHL1, LPAR5, DDIT4L, CACNA2D2, GSTM2, RSPO1, CCDC88B, PHEX, ANKUB1, GNA14, SERPINA5, INPP4B, ZNF347, SERPINA9, DNAH12, GDA, DOCK3, ZNF471, C6, KNDC1, SLC23A1, CYP2A6, SHISA3, STAB2, ATOH8, HRC, KCNK10, SYTL4, MEIG1, KIAA0319, CES4A, TDRD10, HYAL1, GOLT1A, NLGN4X, NR1H4, PRR15L, CAP2, ZFP28, TSPAN32, GAS2L2, ZNF608, TMEM71
Column: DataSheet_2.csv--Unnamed_11

Genes (37): FAM3B, PRKCB, CLDN8, GABRP, NEBL, MUC15, MUC5AC, FCRL1, ATP7B, FCRL2, DTHD1, HSD17B2, DRC2, AGBL2, DNER, SYNE1, STK33, LMO2, GPR18, GAPT, ACSBG1, SRD5A2, NBEA, MNS1, OXTR, DZIP1L, CCDC89, CCR6, DYDC1, OSBPL6, CLDN3, SCUBE2, CCDC78, SLC22A16, TIMP4, LRRC34, TCL1A
Column: DataSheet_2.csv--Unnamed_12

Genes (123): CRNN, RSPH9, SPINK5, RSPH14, TMPRSS11D, SERPINB13, FAM221A, C1orf116, SERPINB2, S100A9, C11orf97, IFT172, FHL2, MAOA, PALMD, TUBA4B, SPRR1A, SLC51A, ADGB, PLBD1, SPRR3, CLDN7, DNAAF3, PRR15, ID1, GGT6, SMIM5, PSENEN, TOGARAM2, TUBB3, DRC1, ELF3, AKR1C2, VWA5A, ANXA1, TXNIP, CYP4X1, CFAP53, ENKD1, CST6, PPOX, KLHDC9, FAM229B, RAB38, CIB1, CIMAP3, MT1E, PTPRZ1, MAP3K19, CFAP206, FANK1, TP53INP2, SDR16C5, GPRC5A, NR4A2, SAXO2, CFAP300, SGMS2, DHCR24, VMO1, DUOX2, CFAP126, RHCG, PROS1, CXCL1, ERICH3, BBOF1, NEK5, LRG1, CYSTM1, TMEM154, CKB, EXPH5, SPRR1B, TIPE1, CYBA, SLC6A14, TRNP1, TUBB4B, CFAP299, PLEKHS1, CNFN, PPL, ZNF750, DMKN, CAPN14, CDS1, MS4A8, EVA1C, SMIM22, MANSC1, ASS1, PI3, MUC1, SLC16A9, ZC2HC1C, LNX1, SLC2A10, DAW1, SERPINB4, KRT24, CYP24A1, SERPINB1, SERPINB3, F3, MOK, CD55, CLCA4, S100A2, ADIRF, SLC60A1, ARHGEF37, CLIC3, CEACAM5, TUBA1A, S100A8, DENND2C, CFAP90, TMPRSS11B, EPHA2, KLF5, FAM216B, TTLL9
Column: DataSheet_2.csv--Unnamed_13

Genes (17): APOD, PTGDS, DGKD, TFEB, WFDC2, COX7A1, DPEP2, CCL19, CRISP2, CHI3L2, PLEKHB1, KLF2, RASGRP2, SIDT1, GFRA2, GNG7, CX3CR1
Column: DataSheet_2.csv--Unnamed_14

Genes (15): FAM107A, TFF1, WASF3, SLC44A4, HP, ME3, COCH, C1orf115, SERPINA3, BAIAP3, GPR162, SLC16A7, VIPR1, KRT7, ABHD6
Column: DataSheet_2.csv--Unnamed_16

Genes (7): STATH, C7, GALNT12, TSPAN8, SYBU, ADH1B, RNASE4
Column: DataSheet_2.csv--Unnamed_17

Genes (8): TOX3, TCN1, TUBB2A, PTPRN2, TF, DEFB1, FKBP1B, CFAP45
Column: DataSheet_2.csv--Unnamed_18

Genes (19): CXXC5, HYDIN, WFDC6, TREML2, KCNK17, FOLR2, PTPN6, IL16, TCF7, HTR3A, TNFRSF13C, HS3ST3A1, DUOX1, PZP, SMPD3, CCNA1, PARVG, CAMP, DGKA
Column: DataSheet_2.csv--Unnamed_19

Genes (16): CD22, VSIG2, CD19, C3, ATP12A, CD1D, SLC27A6, C22orf23, RAB37, MS4A1, VPREB3, EFHC1, ADAM28, BANK1, TNFSF11, KLRB1
Column: DataSheet_2.csv--Unnamed_20

Genes (5): AQP3, KRT14, KRT13, KRT23, CRIP1
Column: DataSheet_2.csv--Unnamed_21

Genes (96): ARMC2, ANKRD35, ADH1C, MDH1B, ZBBX, CWH43, ENPP4, CAPSL, IL33, C11orf16, TTC21A, UBXN10, WDR38, DNAH9, SPATA18, PLEKHH1, SPATA17, FAM81B, C19orf33, CIMIP1, TCEA3, DNAH7, PSCA, C1orf87, STOML3, CCDC81, PLAC8, DYDC2, C7orf57, ANKRD45, CXCL17, EPAS1, LRRC46, KCNRG, DNAI2, LRRC71, TMEM190, SPAG8, CFAP184, PIH1D2, SCIN, SERPINB11, FBXO15, MORN5, ARMC3, RIIAD1, RSPH1, SNTN, TMEM125, CHST6, GSTA3, SCNN1A, RSPH4A, CES1, IQUB, RBM24, CFAP96, LRRC23, SLC15A2, NEK10, DNAH5, VTCN1, PPIL6, SPMIP6, TMEM231, CP, ELL3, TEKT2, OSCP1, TMEM45B, AKAP14, ADH7, SPAG17, TTC29, ENKUR, TTC9, PCP4L1, BPIFB1, ZG16B, AK1, ST6GALNAC1, LRRC10B, CDHR3, AKR1C3, RGS22, CHL1, CLIC6, DRC12, NQO1, CCDC17, AGR3, DYNLRB2, TEKT3, ATP6V0A4, PPP1R36, SNX31
Column: DataSheet_2.csv--Unnamed_22

Genes (6): PROM1, BLK, CR2, FOXJ1, SERPINB7, ADRA2A
Column: DataSheet_2.csv--Unnamed_24

Genes (20): TMC5, CLDN10, SCGB2A1, ANG, TFF3, NDRG2, PACRG, ATP2C2, FOLR1, MLPH, DNALI1, MUC16, SELENBP1, NME5, VILL, PIP, TPPP3, PGCKA1, ALDH1L1, TSPAN1
Column: DataSheet_2.csv--Unnamed_26

Genes (32): KRT4, CH25H, CXCL14, ALOX15, CAPS, CHST9, SLC22A4, S100P, ZMYND10, AK7, DRC10, FAM3D, SCGB3A1, GCNT3, ZMYND12, SPA17, ROPN1L, TEKT1, MUC20, RIBC2, CEACAM6, RRAD, FUT3, PIERCE1, BCAS1, CDH26, UPK1B, ALDH3A1, DHRS9, DNAI1, MAL, HSPB8
Column: DataSheet_2.csv--Unnamed_27

Genes (11): CRYM, LTF, CYP4B1, MSLN, SCGB1A1, SPAG6, CYP2F1, MSMB, SLPI, AGR2, MUC13
Column: DataSheet_2.csv--Unnamed_28

Genes (791): TACC1, LRP12, U2SURP, ORC2, BUB1, NELFCD, APPL2, EXOC8, SLC9A7, BLMH, INTS13, TNFAIP3, ETV1, LUM, LAPTM5, ZNF281, ZKSCAN5, PAQR6, MALT1, C9orf78, XKR4, RELT, ODC1, FBXO5, RAP2C, SLC19A2, DDX46, DMXL1, AIM2, TMEM37, SCML1, RTN4, VPS54, DGAT2, CFAP36, DMD, GAS2L3, CTHRC1, SLC35A5, CHSY1, PHF6, SMC6, TTC13, SMARCC2, GMFG, ZBTB40, ZNRF3, STAR, CCDC59, RMP64, IFI44L, PAN2, SPPL2A, KIF13A, S1PR3, ATP2C1, RIF1, HMBOX1, ZNF682, FZD1, RABGGTB, CASK, UHRF1, DUS4L, ASNS, ZNF302, EID1, C2CD2, CEP55, CD83, BGN, PGAP1, POFUT4, LPL, MEX3C, RPS7, EXO5, TVP23B, KHDRBS1, SERINC1, CYTIP, AGPAT5, LMNB2, RBMS1, NUP160, KDM1B, PNRC1, KIFAP3, ZNF394, INPP5D, INSIG2, CCR5, SLBP, ZNF384, RTN1, MANEA, SLC7A5, CERS5, RBBP4, ST8SIA1, SPHK2, RFC5, USP46, FASTKD2, AFAP1, NPEPL1, PHRF1, SMARCA2, ADNP2, DHX40, ZNF432, RNF44, MCM3AP, GEMIN5, ABRACL, ZNF589, PTK2B, SIN3B, BET1, DDIAS, PAPSS2, TBX3, CHD6, EBLN2, CEP57, DCK, ENOX2, RASGRF2, ZBED5, FOXM1, PPP1CC, ZFAND5, SKAP2, TMEM200A, CBX1, COP1, POGZ, DPYSL2, DCAF6, ZSCAN25, ASF1A, MIER1, SNAP25, ZFP30, UBE2V2, CHST15, DOCK7, LZTR1, KLHL42, ATXN7, CRTAM, GNLY, PHF3, CAMTA1, CCT4, IL15, SLC39A6, ACVR1, SYNPO, LYG1, KLHL15, ASCC3, TDRP, TYK2, TRAF2, USP47, AIDA, PDE6D, NAPEPLD, EIF5A2, UBA2, PCM1, NFE2L3, SESN1, JOSD1, MRPL16, PRPF39, CEP350, HELLS, CCNT1, SLC4A1AP, PAXIP1, TCERG1, ZNF326, WDR41, PTK7, LGR5, P2RY8, NEURL3, PARP16, TRIM22, DNAJC9, CCR1, PKIA, ARMC1, FCF1, ANKRD23, ZDHHC17, ASPM, WDR11, LHX2, ANKRD27, ROBO1, AURKA, CCDC77, CARD8, TUBB2B, CLASP1, KIF20A, ARNT2, TMEM181, MCM6, SLC35F2, NNT, CDT1, LCP1, TRAFD1, KIF2A, MELK, BRI3BP, ASAP2, CHAC2, COL5A2, PPHLN1, SRGAP2C, USP12, PEX1, EPS15, RUNX3, INTS6L, MTHFD2, WHAMM, PPIL4, YTHDF2, SPMIP4, LMNB1, RNF114, TRIM33, KIF18B, TLR6, YKT6, PBX3, ZNF605, NPAT, EXOSC9, FKBP5, HNRNPAB, ANKRD33B, ECT2, ENOPH1, TXNDC9, DEGS1, ARK2C, GOLGA8N, EEIG2, FJX1, RRM2, PPP2R2D, COL5A1, ENY2, RASAL2, HOXC4, CDYL, NEK2, VCAM1, CNP, SMC4, GUCY1B1, SPARC, OTULIN, MFF, DTL, ZFAND6, HNRNPA2B1, DNAJC21, KPNA2, PHOSPHO2, MAPKAPK5, ALKAL2, KAT6B, FANCM, FHOD3, TNFAIP6, ZNF23, CXCL9, RPAIN, NUP107, MTX2, CDK1, TPX2, YEATS4, GINS1, COL4A4, GALNT17, PABPC1L, EIF5B, ZDHHC9, PRC1, ATXN2, OSBP, HSPBAP1, KIN, BTBD3, RAI14, SUSD4, TMEM263, BCHE, NKG7, RCN1, GFPT2, IFT52, CCND2, SPIDR, MRFAP1L1, TMEM168, ARF3, IFIT1, ADD3, TRIM13, MDM4, UPF2, TRAPPC11, PRSS16, VPS35, SERTAD2, DNM1L, CAND1, GZMK, ZNF354A, CCDC71L, ARID5A, RRN3, SCYL3, DNAJB14, RCN2, KREMEN2, NAA50, NCAPD3, TRIM44, CORO1C, CHST14, MAGOHB, REPIN1, CCL5, FNBP1L, INTS8, PKDCC, DMAP1, NOAZFP, GORAB, DONSON, KIF23, ATP11C, ARL13B, BBS12, PRKAG2, PRKCQ, TTC19, ANGPT2, DFFB, FAM117A, EXOSC2, SETX, HNRNPA3, HOXA10, RAB18, EFNB2, NOL8, ZCCHC2, BCOR, CTC1, TMEM150C, BUB3, TMPO, FKBP14, DSN1, PI4KA, DRAM1, PMAIP1, TFRC, PNISR, NDC80, NCAPG, NOC3L, C5orf34, LAMB1, RPAP3, GTF3C3, CIITA, OSBPL8, VPS13C, PCOLCE2, HOXC6, PIBF1, FYTTD1, ZNF141, VDAC1, EVI2B, BAHD1, HNRNPDL, DBF4, ZNF862, GPAM, CHTF18, ATAD2, PPP1R8, DNAJC7, SNX10, MSANTD2, LYRM9, B3GLCT, S100PBP, MICB, RASGRP1, SCO2, FAM13A, TM7SF3, SELL, ZNF184, ZNF107, ELP4, FNBP1, ICE2, TGDS, ANKRD36B, ANKRD29, COL4A1, DEPDC1B, KNTC1, MAT2B, DCP2, GIMAP7, AP1M1, TIFA, TRMT61B, ATIC, SLC7A7, FAM111B, MACF1, PTCD3, THUMPD1, ZSCAN29, JMJD1C, SNRNP35, COL4A2, ZNF664, TMEM38B, ZFP62, NUB1, AKT3, CTPS1, USP33, SLC20A1, PLEKHA3, MUC19, METTL8, TRIM23, GJA1, RASSF2, DNMT1, IFT80, FZD7, IL21R, N4BP2, TTI1, MIB1, RECQL, EMP3, BCL2, NCAPG2, FAM47E, COL3A1, MPHOSPH9, NANOS1, CRYZ, WNT10B, NBPF20, ZFYVE21, SLC35B4, RFC4, RSAD2, RPS24, ANKRD44, OLFM1, FNBP4, TRMT10C, CCL8, MIA2, MTMR4, MCM7, KIF14, CALU, CENPM, CD69, HSPA14, AHCTF1, ETS1, MGAT5, EPCAM, TMEM200C, LIFR, RGS1, ANP32E, GRB10, MINPP1, STAT1, RMI2, ZWINT, RAD51C, PTPN12, PAXBP1, SSBP1, ADPGK, DCPH1, SENP6, BORCS5, VRK2, SUCO, PLCB4, TMEM243, MCUR1, STK26, C2CD5, HMMR, ZNF112, MASTL, CCNT2, CD40, PDHX, MRE11, UPF3B, HACD3, FBXL4, NAP1L1, ORC4, MITD1, APOBEC3G, LPCAT1, ATR, KIF18A, ZNF559, FANCI, CDCA2, E2F5, SLC9D1, C1orf52, AK6, HMGN1, PTAR1, MIS18A, HSPE1, POGLUT1, SCAI, RNF150, NAGPA, PSMD14, C4orf46, GADD45A, NEURL1B, TXNDC16, LGALS1, STARD4, BIRC2, YWHAQ, SUMO1, RIOK1, ZIC2, TOP2A, SGTB, CBLL1, ZFP69B, XIRP1, RBM39, ITGAV, ABCA3, AIRIM, ZNF600, ARID2, HLTF, RAP1B, ODR4, HLA-DRB4, QDPR, CXCL10, ANKRD10, GTPBP4, DLD, GNL2, CENPN, NDUFA5, VEGFA, ANKIB1, MTR, MFHAS1, AATF, RAD51AP1, SEC61A2, APOBEC3B, SAMD9L, CHAF1B, CEP135, TAP1, ELOVL7, SEC24D, DUSP12, COPA, C14orf132, CDC42BPB, EP400, TMEM106A, ARHGAP26, ZDHHC2, TMEM14A, ANO6, RBPJ, ZNF445, ARL14, NSRP1, ZCRB1, LY75, METAP1, METTL14, RPS6KC1, IDH1, TAF3, NUP205, RINT1, ORC6, PELI1, CDC23, GCA, CXorf58, PLPP1, ITGB1, PTPRM, DHX9, ABCC4, ZNF696, TNFRSF9, SGMS1, INSM1, EIF2AK2, PSMD12, TTC9C, COL22A1, NEXN, TOPBP1, PCNA, AFAP1L2, ADAMDEC1, WASF1, PDE7A, SH2B3, TMEM237, CEP295, PODXL, CSF2RB, NHS, IL27RA, C6orf141, DUT, SCML2, PNRC2, PHF12, LSM12, NEK9, GXYLT1, CHST12, AASDHPPT, ERCC6L2, FAM171A1, LPIN2, USPL1, HIC2, DMXL2, CGAS, COL1A2, TNFSF4, KANSL2, WEE1, NBPF1, FGD6, CRNKL1, SHPRH, CXCL13, MICAL1, EGR2, EZH2, TAF9B, MMD, ABCA5, FANCL, ANKLE2, FBXO32, RNF43, PPP1R21, CLHC1, KLHL24, RFX5, ZNF284, SMAD1, RFC2, NIF3L1, PTGES3, SERPINE2, ABHD3, HMG20B, CBR4, TM2D1, MYO6, BIRC3, CCNB2, RHEB, SLC25A44, CSE1L, FANCB, PCMTD2, ENO3, ADNP, PSMC6, TIPIN, GALNT11, TMEM178B, NUP62, ETNK1, TGOLN2, GEMIN2, FMNL2, SUPT20H, CSRNP2, TERF1, SCAF4, SYNPO2, C9orf40, RBM5, QTMAN, COA1, UBXN2A, NPL, SRRT, P2RX4, BUB1B, HNRNPC, CDC42EP3, SPRED2, SRSF11, ZNF84, METTL3, IKZF3, RBFOX2, CXCL11, KCTD3, CCL20, SHROOM3, DEK, BRCA1, MSH2, GNA12, PAPLN, CXCL3, CLPTM1L, B3GALNT2, DTX3L, USP18, KLHL8, FGFR1OP2, TSEN15, ZNF419, ZNF776, JAG2, NVL, CHD3, KIF11, OASL, ZNF200, GLIPR1, PRRC2B, WDR75, SETD2, PTER, MBNL2, ICAM1, MAP2K1, PDE4B, ERI1, GAD1, SASS6, DERL1, MSN, TAF1D, CHEK2
Column: DataSheet_3.xlsx-deg-up-GSE34573-symbol

Paper: PMC11157084 (part 2 of 4)
